Paper: PMC12260092
Gene lists read by software from the paper's tables and supplementary files (Rummagene). Names were converted to human gene symbols, whatever the organism studied; row order is not kept.

Column: 41386_2025_Article_2117.nxml-Table_3-Nearest_Gene
Genes (8): CDH13 ENTREP1 FAM107B FGF14 FMNL2 MMEL1 NF1 NNMT
